Source: Rummagene, which extracts columns of genes from supplementary tables. Genes are given as human symbols even where the study used another organism, and not in the table's order.

Genes (31): QPCTL, MC4R, SEC16B, NUDT3, FAIM2, NRXN3, PTBP2, CADM2, KCTD15, MTIF3, BDNF, PRKD1, FTO, MAP2K5, NEGR1, ZNF608, LINGO2, LRP1B, DNAJC27, RPL27A, GNPDA2, SH2B1, TMEM18, TMEM160, SLC39A8, TFAP2B, TNNI3K, GPRC5B, FANCL, MTCH2, ETV5
Column: genes-09-00045.nxml--Nearby_Gene
Caption: **Table 3**  Comparison of associations observed between ALSPAC individuals with Y-DNA haplogroup I and Y-DNA haplogroup R for Single Nucleotide Polymorphisms (SNPs) previously reported to be associated with BMI. β-Coef: beta coefficient (i.e., effect size)β-coef.FTONEGR1TNNI3KPTBP2SEC16BTMEM18RBJFANCLLRP1BCADM2ETV5GNPDA2SLC39A8FLJ35779ZNF608NUDT3TFAP2BLRRN6CRPL27ABDNFMTCH2FAIM2MTIF3PRKD1NRXN3MAP2K5GPRC5BSH2B1MC4RKCTD15QPCTLTMEM160

Paper: PMC5793196
